Gene lists read by software from the paper's tables and supplementary files (Rummagene). Names were converted to human gene symbols, whatever the organism studied; row order is not kept.

Genes (14): GAL3ST2, PON3, HDGFL3, SRRD, LILRB4, IL2RG, TPH2, LAMB1, SNN, IFITM5, HMCN2, ULBP2, ANTXR2, PNMT
Column: mmc6.xlsx-GE_track_Vs_transcript_clusters-Unnamed_1
Caption: 77, 550 fragments uniquely mapped to reference human genome (hg18) and 5,752 non-specifically mapped (**Supplementary Table 4**)  Supplementary Table 4RNA Seq Report

Genes (11): SNN, HMCN2, ULBP2, IFITM5, LILRB4, GAL3ST2, SRRD, TPH2, LAMB1, IL2RG, PNMT
Column: mmc6.xlsx-GE_track_Vs_transcript_clusters-Unnamed_7
Caption: 77, 550 fragments uniquely mapped to reference human genome (hg18) and 5,752 non-specifically mapped (**Supplementary Table 4**)  Supplementary Table 4RNA Seq Report

Genes (16): TPH2, LAMB1, LAMB4, PNMT, IL2RG, ULBP2, HMCN2, IFITM3, LILRB4, SNN, IFITM1, IFITM5, ULBP1, IFITM2, SRRD, GAL3ST2
Column: mmc6.xlsx-TE_versus_transcript_clusters-Unnamed_7
Caption: 77, 550 fragments uniquely mapped to reference human genome (hg18) and 5,752 non-specifically mapped (**Supplementary Table 4**)  Supplementary Table 4RNA Seq Report

Genes (11): HDGFL3, ULBP2, PON3, ANTXR2, LAMB1, PNMT, TPH2, IFITM5, GAL3ST2, SNN, IL2RG
Column: mmc2.xls-Transcript_Cluster_-level-3-Unnamed_2; mmc3.xlsx-Transcript_clusters_Level-3-Unnamed_1
Caption: and twelve transcript cluster IDs in Level-2 and Level-3 respectively with alternative splicing index **Supplementary Table 2**  Supplementary Table 2a. Biological Processes related to GO terms.b. GO terms of second level in alternative splicing data obtained through HTA Array2.0.c. GO terms of second level in alternative splicing data obtained through HTA Array2.0

Paper: PMC4707247
